Paper: PMC13578292 (part 2 of 2)
Gene lists read by software from the paper's tables and supplementary files (Rummagene). Names were converted to human gene symbols, whatever the organism studied; row order is not kept.

Column: 41467_2026_76575_MOESM16_ESM.xlsx-Fig8A_AD-gene_name; 41467_2026_76575_MOESM16_ESM.xlsx-Fig8A_psoriasis-gene_name
Genes (1968): A1BG, AAAS, AAMDC, AARSD1, AASS, ABCA8, ABCB10, ABCD3, ABCF2, ABCF3, ABHD5, ABI3BP, ABR, ACACA, ACACB, ACAD8, ACADSB, ACAP2, ACAT2, ACBD3, ACBD5, ACO1, ACO2, ACOX1, ACP1, ACSF2, ACSF3, ACSL1, ACSL5, ACSS2, ACTBL2, ACTL6A, ACTN4, ACTR1B, ACTR3, ACY1, ACYP1, ADAM17, ADGRE5, ADGRG1, ADH1B, ADI1, ADPRH, ADPRS, AEBP1, AFG2A, AFG3L2, AGO3, AGPAT2, AGTRAP, AHCY, AHCYL2, AHR, AHSA1, AHSG, AIDA, AIP, AJUBA, AK4, AKAP19, AKAP8L, AKR1B10, AKR1C2, ALB, ALCAM, ALDH16A1, ALDH18A1, ALDH1A2, ALDH2, ALDH4A1, ALDH6A1, ALDH7A1, ALDH9A1, ALDOC, ALG1, ALG12, ALOX12, ALOX15B, ALOX5AP, AMACR, AMBP, AMDHD2, AMPD3, ANAPC1, ANAPC2, ANAPC4, ANAPC7, ANG, ANGPTL2, ANK1, ANK2, ANK3, ANKRD13A, ANKRD22, ANKRD35, ANP32B, ANTXR1, ANTXR2, ANXA1, ANXA3, ANXA4, ANXA8, ANXA8L1, AOC3, AP1B1, AP1G2, AP2A1, AP2B1, AP2S1, AP3M1, APCS, APEH, APEX1, API5, APIP, APMAP, APOBR, APOC2, APOC3, APOC4, APOL3, APRT, AQR, ARB2A, ARF5, ARFGEF2, ARG1, ARHGAP1, ARHGAP10, ARHGAP17, ARHGAP26, ARHGAP9, ARHGDIA, ARHGEF10L, ARHGEF12, ARHGEF37, ARHGEF7, ARID1A, ARID2, ARIH1, ARL1, ARL15, ARL2, ARL3, ARL6, ARL8B, ARMC1, ARMH3, ARPC1B, ARPC2, ARPC3, ARPC5, ARPC5L, ARVCF, ASH2L, ASPRV1, ASPSCR1, ATAD3B, ATG2A, ATG3, ATG5, ATG7, ATIC, ATL1, ATP11A, ATP13A1, ATP1A2, ATP1B3, ATP2A2, ATP2A3, ATP2B1, ATP5F1C, ATP5F1D, ATP5ME, ATP5MF, ATP5MG, ATP5PD, ATP6V0D1, ATP6V1A, ATP6V1E1, ATP8A1, ATRN, AUH, B2M, B4GAT1, BAG1, BAIAP2, BAX, BBOX1, BCAT2, BCCIP, BCKDHA, BCKDK, BCL2L1, BCL2L2, BCL2L2-PABPN1, BCLAF1, BDH2, BFSP1, BIN2, BKGD, BLOC1S1, BLOC1S2, BLOC1S3, BLVRA, BMP2K, BOLA1, BOP1, BORCS5, BORCS7, BPHL, BPI, BPNT1, BPTF, BTAF1, BTN3A3, BUD31, BYSL, C1QB, C1QBP, C1QC, C1QTNF2, C1QTNF7, C1RL, C1S, C1orf116, C1orf198, C2CD5, C3, C5AR1, C7, C9, CA13, CA3, CAB39L, CACNA2D1, CACYBP, CADM1, CALB2, CALHM5, CALM2, CALML3, CAMK1D, CAMK2B, CAPN2, CAPN5, CAPS, CASP14, CASP3, CASP6, CASP8, CASQ1, CAT, CBR1, CBR3, CC2D1B, CCDC186, CCDC43, CCDC6, CCDC80, CCN2, CCS, CCT3, CCT8, CD109, CD14, CD163, CD36, CD46, CD47, CD48, CD58, CD74, CDC23, CDC42, CDC42BPB, CDC42EP1, CDC50A, CDH11, CDH13, CDH5, CDK2, CDK5RAP3, CDKN2AIP, CDKN2C, CELSR2, CEP112, CFH, CFHR1, CFI, CFL1, CGGBP1, CGNL1, CHCHD1, CHCHD6, CHID1, CHL1, CHMP1B, CHMP2A, CHMP4A, CHMP4B, CHORDC1, CHP2, CIAO2B, CILP, CKAP2, CKAP4, CKAP5, CKM, CKMT1A, CKMT1B, CLASP2, CLCC1, CLDN5, CLEC2B, CLINT1, CLIP2, CLN8, CLPB, CLPX, CLSTN1, CLTA, CLTB, CLUH, CMAS, CMBL, CMPK2, CNDP2, CNN3, CNOT1, CNOT11, CNOT6L, CNOT7, CNPY2, CNTN1, COBL, COBLL1, COG1, COG2, COG3, COG6, COG7, COL12A1, COL14A1, COL15A1, COL18A1, COL1A2, COL21A1, COL3A1, COL4A1, COL6A1, COL6A5, COMMD1, COMMD5, COMMD7, COMT, COPA, COPB2, COPE, COPG1, COPG2, COPS3, COPS8, COPZ1, COPZ2, COQ5, COQ7, COX17, COX5A, COXFA4L2, CPE, CPM, CPN2, CPNE1, CPNE2, CPNE8, CPOX, CPPED1, CPSF1, CPSF6, CPT2, CPVL, CPXM2, CPZ, CR1, CRAT, CRELD1, CRNKL1, CROCC, CRYBG1, CRYZ, CSDE1, CSK, CSNK1D, CSNK1G3, CST3, CST6, CSTA, CSTB, CSTF1, CTBP2, CTDSP1, CTHRC1, CTNNB1, CTNNBIP1, CTNND1, CTSB, CTSD, CTSF, CTSG, CTTN, CTTNBP2NL, CUL1, CUTC, CUX1, CXADR, CXCL14, CYB561, CYB5R2, CYB5R3, CYBA, CYC1, CYCS, CYFIP1, CYP20A1, CYP27A1, CYP2S1, CYRIA, CYTH3, CZIB, DAB2, DAG1, DAPK3, DAPL1, DARS1, DCAF7, DCAKD, DCHS1, DCN, DCTN2, DCTN3, DCTN4, DCTPP1, DCXR, DDAH1, DDB1, DDB2, DDI2, DDOST, DDRGK1, DDT, DDX18, DDX20, DDX23, DDX27, DDX41, DDX46, DDX47, DDX5, DDX50, DDX56, DDX60, DECR1, DEF6, DEGS1, DEK, DENND10, DENND2B, DENND4C, DEPTOR, DGAT2, DGLUCY, DHCR24, DHODH, DHRS1, DHRS4, DHRS7, DHTKD1, DHX29, DHX35, DIMT1, DIS3L2, DLAT, DLD, DLG1, DMAC2L, DMKN, DMXL1, DNAAF5, DNAJA3, DNAJA4, DNAJB12, DNAJC2, DNAJC21, DNAJC5, DNAJC8, DNM1L, DNM2, DNMBP, DNPEP, DNPH1, DOCK1, DOCK5, DOCK7, DOCK8, DOK2, DOK3, DPH1, DPM1, DPM3, DPP4, DPT, DPY19L1, DPYD, DPYSL2, DSC1, DSG1, DSG2, DSG3, DTD1, DTNBP1, DUSP22, DUSP23, DYNC1H1, DYNC1LI2, DYSF, EBNA1BP2, ECE1, ECH1, ECHDC2, ECHDC3, ECI1, ECI2, ECPAS, EDC4, EEF1A2, EEF1B2, EEF1D, EEF1E1, EEF2, EEF2K, EFHD1, EFS, EGFR, EHD1, EHD2, EIF2B5, EIF2S1, EIF3C, EIF3CL, EIF3F, EIF3I, EIF3K, EIF3L, EIF4A2, EIF4A3, EIF4B, EIF4E, EIF4E3, EIF4G3, EIF6, ELAVL1, ELMO3, ELMOD2, ELOC, ELP3, EMILIN1, EMILIN2, EML1, EML4, ENAH, ENDOD1, ENDOG, ENDOU, ENG, ENOPH1, ENPP2, ENPP3, ENTPD1, EPB41L2, EPHX1, EPHX2, EPN1, EPS15L1, EPS8L2, EPX, ERAP1, ERAP2, ERBB3, ERG28, ERI3, ERLIN1, ERLIN2, ERMP1, ERO1A, ESD, ESRP2, ESYT2, ETHE1, EVPL, EWSR1, EXOC2, EXOC4, EXOC5, EXOC6, EXOC7, EXOSC4, EXOSC6, EXOSC9, EZR, F10, F12, F13A1, F13B, F7, FABP3, FAH, FAHD1, FAHD2A, FAM114A1, FAM162A, FAM3C, FAM8A1, FAP, FARP2, FARSA, FASN, FASTKD4, FAT2, FBL, FBXL8, FBXO2, FBXO7, FBXW9, FCAR, FCGR2B, FCGR3A, FCHO2, FCN2, FDFT1, FDPS, FDXR, FERMT1, FETUB, FEZ2, FGA, FGB, FGD4, FGFR3, FGG, FHL3, FHOD1, FKBP10, FKBP14, FKBP15, FLG, FLII, FLT1, FMNL3, FMO1, FMO3, FN3K, FN3KRP, FOCAD, FSCN1, FTSJ3, FUBP3, FUCA2, FXR1, FXYD3, FXYD6, FYCO1, GAA, GABARAPL2, GAK, GALC, GALK1, GALNS, GALNT1, GALNT2, GANC, GAPVD1, GAS7, GATC, GATM, GBA1, GBE1, GCLM, GCN1, GDPD3, GET3, GFM2, GFPT1, GFUS, GGA1, GGACT, GGH, GID8, GIMAP4, GIMAP7, GIPC2, GJA1, GLIPR2, GLO1, GLRX5, GLTP, GLYR1, GMFB, GMIP, GMPR, GNA12, GNAQ, GNG10, GNPDA1, GNPDA2, GNPNAT1, GNS, GOLGA3, GOLGA4, GOLGA5, GOLGA7B, GOLM1, GOLM2, GOLPH3, GOSR1, GOT1, GOT2, GP1BA, GPALPP1, GPCPD1, GPD1L, GPD2, GPHN, GPHRB, GPLD1, GPR107, GPRC5A, GPX4, GRK2, GRN, GRSF1, GRWD1, GSDMA, GSK3A, GSS, GSTM1, GSTM5, GSTP1, GSTT2B, GTF2B, GTF2F2, GTF3C3, GTPBP1, GTPBP4, GUCY1A1, GUSB, H2AC25, H2AC4, H2AC6, H2AC8, H2AZ1, H2BC10, H2BC18, H2BC21, H2BC26, H2BC4, H2BC5, H2BC6, H2BC7, H2BC8, H2BC9, H3-3A, H3-3B, H3C13, H3C14, H3C15, H6PD, HABP2, HACD2, HACD3, HACE1, HACL1, HADHB, HARS1, HARS2, HAT1, HBM, HBQ1, HBZ, HCK, HDAC1, HDAC4, HDDC3, HEATR3, HEBP1, HECTD1, HERC4, HEXA, HEXB, HEXIM1, HFE, HGFAC, HGSNAT, HIBCH, HIP1, HK1, HLA-DMA, HLA-DMB, HMGB1, HMGCL, HMGCS2, HMOX2, HNMT, HNRNPA2B1, HNRNPAB, HNRNPDL, HNRNPF, HNRNPH1, HNRNPL, HNRNPM, HNRNPUL1, HNRNPUL2, HOMER3, HOOK1, HOOK2, HP, HPSE, HRAS, HRG, HSD17B11, HSD17B13, HSF1, HSP90AA1, HSPA12B, HSPA4, HSPA4L, HSPA9, HSPBP1, HSPD1, HTT, IAH1, IARS2, IBA57, ICAM3, ICMT, IDI1, IFI16, IFIH1, IFIT1, IFIT5, IFT74, IGFBP7, IGSF10, IGSF8, IL16, IL1RN, IL33, IL36RN, IL4I1, IL6ST, ILF2, ILK, ILKAP, ILRUN, INPP1, INPP5A, INPP5B, INTS7, INTS9, IPO11, IPO13, IPO7, IQGAP1, IQGAP2, IRF2BP2, IRF2BPL, ISLR, ISOC1, ITCH, ITGA1, ITGA7, ITGAV, ITGB2, ITGB3, ITGB4, ITIH2, ITIH3, ITIH4, ITPR2, ITPR3, ITSN1, ITSN2, IVL, IVNS1ABP, IWS1, JAK1, JAM3, JPT1, JPT2, KBTBD11, KCNAB2, KCTD12, KEAP1, KGD4, KIAA1217, KIF2A, KIFBP, KIRREL1, KLC2, KLC4, KLK5, KLK6, KLK7, KLKB1, KRT1, KRT10, KRT14, KRT18, KRT2, KRT20, KRT23, KRT31, KRT33A, KRT6A, KRT6B, KRT6C, KRT7, KRT75, KRT77, KRT80, LAD1, LAMB1, LAMP1, LANCL2, LAP3, LARP1, LARP7, LASP1, LCMT1, LCN2, LCP2, LDHA, LEMD2, LEO1, LGALS3, LGALS3BP, LGALS7, LGALS7B, LGALS8, LHPP, LIG3, LLGL1, LMAN1, LMAN2, LMCD1, LMNB2, LMO7, LMTK2, LNPEP, LNPK, LONP1, LOXL1, LPA, LPCAT3, LPIN3, LPP, LRCH1, LRG1, LRRC1, LRRC15, LRRC17, LRRC59, LRRC8C, LRRFIP2, LSG1, LSM3, LSM4, LSM7, LSS, LTA4H, LTBP4, LTC4S, LUC7L2, LUC7L3, LYPLA1, LYPLAL1, LYRM4, LYZ, M6PR, MAB21L4, MACF1, MAIP1, MAN1A1, MAN2A1, MAN2A2, MAN2B2, MANF, MAP1B, MAP1LC3A, MAP2, MAP2K2, MAP3K5, MAP4K4, MAP7, MAPK14, MAPK9, MARCHF5, MARK2, MASP1, MASP2, MAT2B, MAVS, MBL2, MBLAC1, MBNL1, MBOAT2, MCAM, MCAT, MCCC1, MCEE, MCUR1, MDH2, MDP1, MED15, MED21, MEN1, MEPCE, MESD, METAP1, METTL13, METTL16, MFAP1, MFGE8, MGAT1, MGP, MIA3, MICAL1, MICU2, MIEN1, MIF, MIF4GD, MINDY1, MINDY3, MINK1, MINPP1, MIOS, MIPEP, MIS12, MLF2, MMAA, MMAB, MMP14, MMP9, MMUT, MNDA, MOB2, MOB4, MOCS3, MOGS, MORC3, MOXD1, MPI, MPST, MPZ, MPZL1, MRC2, MRE11, MROH1, MRPL11, MRPL15, MRPL19, MRPL22, MRPL23, MRPL24, MRPL43, MRPL49, MRPL55, MRPL9, MRPS10, MRPS11, MRPS16, MRPS25, MRPS26, MRPS27, MRPS7, MRRF, MRTO4, MSI2, MST1, MST1R, MTA3, MTAP, MTARC2, MTCH1, MTDH, MTFR1L, MTHFD1, MTHFD1L, MTIF2, MTMR12, MTMR9, MTPN, MTR, MTRES1, MTREX, MUC1, MUC16, MVP, MX1, MXRA8, MYD88, MYH1, MYH11, MYH2, MYH7, MYL12A, MYL12B, MYL6B, MYO19, MYO1C, MYO1F, MYO3A, MYO6, MYOM2, NAA25, NAAA, NACA, NADK2, NADSYN1, NAGA, NAGK, NAMPT, NAPRT, NARS1, NCDN, NCF2, NCKAP1L, NCKIPSD, NCOA5, NCSTN, NDRG1, NDRG3, NDUFA10, NDUFA11, NDUFA2, NDUFA6, NDUFAF7, NDUFB10, NDUFS1, NDUFS8, NDUFV1, NDUFV2, NEBL, NECAP2, NECTIN4, NEDD4, NEDD4L, NEFM, NEK9, NEXN, NFATC1, NFIB, NFS1, NFU1, NHERF1, NIPSNAP3A, NIT1, NIT2, NLN, NMNAT1, NMRAL1, NMT1, NNT, NOB1, NOC2L, NOC3L, NOMO2, NOP2, NOTCH1, NPEPL1, NPEPPS, NQO1, NRAS, NRF1, NRP1, NT5C, NT5C3A, NT5DC1, NTPCR, NUB1, NUBP1, NUCB1, NUCB2, NUDC, NUDT1, NUDT15, NUDT19, NUDT21, NUDT3, NUDT4, NUDT5, NUDT8, NUDT9, NUFIP2, NUP107, NUP155, NUP205, NUP214, NUP37, NUP58, NUP62, NUP93, NXN, OARD1, ODR4, OGDH, OLA1, OLFM4, OSBPL1A, OSTF1, OTUB1, OTUD4, OTUD6B, P2RX1, P4HB, PA2G4, PABPC1, PABPN1, PACSIN2, PADI2, PAF1, PAFAH1B2, PALM, PALM2AKAP2, PALS2, PANK4, PAPLN, PAPSS2, PARL, PARS2, PATJ, PBLD, PBRM1, PBXIP1, PC, PCBD2, PCBP1, PCCB, PCK2, PCM1, PDCD10, PDCD5, PDCD6, PDCD6IP, PDE6D, PDGFRB, PDGFRL, PDK1, PDLIM3, PDPR, PELP1, PES1, PEX3, PFDN1, PFDN2, PFDN4, PFDN5, PFKFB2, PFKFB3, PFKL, PFKP, PGAM1, PGAM5, PGK2, PGLS, PGM2, PGM5, PGRMC2, PGS1, PHAX, PHB1, PHLDB2, PIGK, PIGR, PIGS, PIK3R2, PIK3R4, PIP, PIP4K2B, PIP4K2C, PITPNA, PITPNB, PKP1, PKP2, PLA2G15, PLA2G4D, PLA2G4E, PLA2G4F, PLB1, PLBD1, PLCB4, PLCH2, PLD1, PLD2, PLEKHA1, PLEKHF2, PLG, PLGRKT, PLIN2, PLOD1, PLOD3, PLTP, PLXDC2, PLXND1, PMEL, PMF1, PMPCA, PNN, PNP, PNPLA6, PNPT1, POFUT1, POGLUT1, POLD1, POLDIP2, POLDIP3, POLG, POLR1B, POLR1D, POLR2B, POLR2G, POLR2H, POLR2J, POLR2J2, POLR2J3, POLR2L, PON1, PON2, POR, POTEE, PPA2, PPFIBP2, PPIA, PPIF, PPIL1, PPL, PPM1B, PPP1CA, PPP1CC, PPP1R21, PPP1R3D, PPP2CB, PPP2R2A, PPP2R2D, PPP2R5A, PPP2R5C, PPP3CB, PPP3CC, PPP3R1, PPP4R2, PPP4R3A, PPP6R1, PPT1, PPWD1, PRDX3, PREP, PRKAB1, PRKACA, PRKAG1, PRKCSH, PROC, PROS1, PRPF3, PRPF31, PRPF38A, PRPF40A, PRPF8, PRPSAP1, PRR14, PRRC1, PRX, PRXL2A, PSAP, PSAT1, PSMA2, PSMA3, PSMA5, PSMA7, PSMB3, PSMB4, PSMB5, PSMB9, PSMC1, PSMC4, PSMC6, PSMD11, PSMD14, PSMD3, PSMD5, PSMD7, PSMD8, PSME1, PSMF1, PTBP3, PTDSS1, PTER, PTGDS, PTGES, PTGES3L-AARSD1, PTGIS, PTGR1, PTGR3, PTGS1, PTK2B, PTMS, PTPA, PTPN3, PTPRE, PTPRG, PTPRM, PTPRS, PTRHD1, PURA, PUS1, PWP2, PYGB, PYGL, PYM1, PZP, QNG1, QPCT, QPCTL, QSOX2, RAB11A, RAB11B, RAB18, RAB23, RAB31, RAB32, RAB34, RAB38, RAB3GAP2, RAB5A, RAB5B, RAB5C, RAB6A, RAD23A, RAD50, RAE1, RALGAPA2, RANBP1, RANBP2, RANBP6, RANGAP1, RAP1B, RARG, RARS1, RASA3, RASIP1, RBBP4, RBFOX1, RBM17, RBM25, RBM39, RBM4, RBMXL1, RBSN, RCL1, RCN1, RCN3, RECQL, REL, REPS1, RETSAT, REXO2, RFC4, RGL2, RGS10, RHCE, RHD, RHEB, RHOT1, RIC8A, RIDA, RIOX2, RIPK1, RIPOR1, RMDN1, RMDN2, RMDN3, RNASE3, RNASET2, RNH1, RNPEP, ROR2, RPA3, RPAP3, RPF2, RPL11, RPL13, RPL18, RPL18A, RPL22, RPL27A, RPL29, RPL30, RPL31, RPL34, RPL36, RPL37A, RPL9, RPN1, RPP30, RPRD1A, RPRD2, RPS13, RPS14, RPS15, RPS18, RPS24, RPS28, RPS6KA1, RPS7, RPS8, RPS9, RPTOR, RRAS, RREB1, RRP1, RRP7A, RSL1D1, RSU1, RTKN, RTN4IP1, RUFY3, RUSF1, RUVBL1, RUVBL2, S100A10, S100A16, S100A6, S100P, SAA1, SAA4, SACK1G, SAE1, SAFB2, SAMM50, SARM1, SARS2, SART3, SBNO1, SCAMP4, SCARA5, SCARB2, SCCPDH, SCEL, SCFD1, SCRN1, SCRN3, SDAD1, SDC1, SDCBP, SDCBP2, SDF4, SDK1, SDR39U1, SEC13, SEC14L2, SEC23A, SEC24B, SEC24C, SEC31A, SELENBP1, SELENOM, SELENOO, SELP, SEPSECS, SEPTIN3, SEPTIN5, SEPTIN7, SEPTIN9, SERPINA10, SERPINA4, SERPINA5, SERPINA6, SERPINB2, SERPINB5, SERPINB8, SERPINB9, SERPINC1, SERPINE2, SERPINF1, SETD3, SF1, SF3A2, SF3B1, SF3B6, SFN, SFRP1, SFXN3, SGCE, SGCG, SGK3, SGSH, SGTB, SH3BGRL3, SH3BP1, SH3GL1, SH3PXD2B, SHMT1, SHOC2, SHTN1, SIN3A, SIPA1, SIRT2, SIRT3, SIRT5, SKIC3, SLAIN2, SLC10A1, SLC12A2, SLC12A4, SLC12A9, SLC16A1, SLC20A2, SLC25A11, SLC25A24, SLC27A1, SLC30A5, SLC30A9, SLC33A1, SLC35A4, SLC35B2, SLC35E1, SLC39A11, SLC39A2, SLC4A1, SLC4A1AP, SLC9A1, SLFN5, SLIT3, SLK, SMAD1, SMAD2, SMAD4, SMARCA4, SMARCB1, SMARCC1, SMARCD2, SMG1, SMG8, SMPD1, SMU1, SNED1, SNRNP40, SNRNP70, SNRPA, SNRPA1, SNRPE, SNTB1, SNX1, SNX6, SNX9, SOD1, SOD2, SORBS3, SORL1, SORT1, SOWAHC, SP100, SPARC, SPATA20, SPECC1, SPG11, SPRYD4, SPRYD7, SPTA1, SPTAN1, SPTB, SPTBN1, SPTBN2, SPTLC2, SPTLC3, SQOR, SRC, SRGAP2, SRGN, SRI, SRP14, SRPK2, SRPRB, SRRM1, SRRM2, SRRT, SRSF1, SRSF3, SS18, SSBP2, SSBP3, ST14, STAM, STAM2, STAMBP, STAT3, STAT6, STBD1, STIM1, STING1, STK10, STK24, STK38, STK39, STOM, STRIP1, STT3B, STUB1, STX16, STX17, STX3, SUB1, SUCLG2, SUGT1, SULT1A1, SUMO2, SUMO3, SUN1, SUN2, SURF1, SUSD2, SVIL, SYK, SYMPK, SYNE1, SYNE3, SYNGR1, SYNPO2, TAB1, TACC1, TACC2, TACSTD2, TAF4, TANGO2, TAOK3, TAPBPL, TARS2, TATDN1, TAX1BP3, TBC1D15, TBC1D5, TBCC, TBCD, TBL1XR1, TBL2, TBXAS1, TCAF1, TCEA1, TCOF1, TEAD1, TES, TESC, TEX264, TFAM, TGFB1I1, TGFBRAP1, TGM1, THBS2, THEM5, THG1L, THNSL1, THOP1, THYN1, TIAL1, TIGAR, TIMM10B, TIMP2, TIPRL, TKFC, TKT, TLE1, TLE3, TLE5, TLN2, TLR3, TM9SF1, TM9SF2, TMBIM1, TMED10, TMED4, TMED7, TMED8, TMEM11, TMEM119, TMEM165, TMEM205, TMEM222, TMEM33, TMEM63B, TMEM65, TMF1, TMTC3, TMX1, TMX3, TNFAIP2, TNFSF13, TNN, TNPO3, TNS1, TNS2, TNS4, TOM1L1, TOM1L2, TOMM22, TOMM34, TOPORS, TOR1A, TOR1AIP2, TP53BP1, TP53RK, TPCN1, TPD52L1, TPD52L2, TPM2, TPMT, TPP1, TPP2, TPR, TPRG1, TRAF3IP3, TRAM1, TRAM2, TRAPPC1, TRAPPC2L, TRAPPC5, TREX1, TRIM28, TRIM33, TRIM4, TRIM47, TRIM5, TRIM56, TRIO, TRIP10, TRIP12, TRMT10C, TRNT1, TRPM4, TSC1, TSFM, TSLIG3A, TSLIG3B, TSLIG3C, TSN, TSNAX, TSR1, TTC21B, TTC27, TTC39B, TTC39C, TTL, TTLL12, TTN, TUBA1A, TUBA1B, TUBA1C, TUBA4B, TUBGCP3, TXN, TXNIP, TXNL1, TYMP, U2AF2, U2SURP, UAP1, UBA52, UBA7, UBAC2, UBASH3B, UBC, UBE2D3, UBE2E3, UBE2G1, UBE2L3, UBE2N, UBE2Q1, UBE2Z, UBE4A, UBL3, UBL7, UBTD1, UCHL1, UEVLD, UGDH, UGP2, ULK3, UMPS, UQCC1, UQCC2, UQCR10, UQCRC2, UROS, USO1, USP10, USP14, USP15, USP16, USP24, USP48, UTP15, UTRN, VAC14, VAPB, VASP, VAV3, VDAC2, VDAC3, VEZF1, VPS26B, VPS35, VPS35L, VPS36, VPS41, VPS45, VPS4B, VPS51, VPS53, VRK1, VRK2, VTN, VWA8, WARS1, WASL, WBP11, WDFY1, WDFY3, WDFY4, WDR1, WDR11, WDR12, WDR35, WDR48, WDR54, WDR75, WDR77, WDR91, WIPI2, WLS, WRNIP1, XPC, XPO7, XRCC1, XRCC6, XRN2, XYLB, YAP1, YIF1A, YIPF4, YKT6, YLPM1, YTHDF2, YTHDF3, YWHAG, ZC3H14, ZC3H4, ZFYVE1, ZNF638, ZSWIM8, ZYX

Column: 41467_2026_76575_MOESM16_ESM.xlsx-Fig8B_psoriasis-gene_name
Genes (16): C1QTNF2, CASQ1, CHCHD1, CKAP5, DDX20, EZR, FKBP10, GBA1, HLA-DMB, HNRNPAB, MAP2K2, MDH2, PARL, PPFIBP2, RMDN3, RUSF1

Column: 41467_2026_76575_MOESM16_ESM.xlsx-Sup_Fig5B-gene_name; 41467_2026_76575_MOESM16_ESM.xlsx-Sup_Fig5C-gene_name; 41467_2026_76575_MOESM16_ESM.xlsx-Sup_Fig5D-gene_name
Genes (10): CA2, CCT3, DOCK8, DPYSL3, FAM114A1, IDI1, NUCB2, PAF1, PRDX4, VCAN

Column: 41467_2026_76575_MOESM16_ESM.xlsx-Sup_Fig8B-gene_id
Genes (463): AASDH, ABHD11, ABHD3, ABITRAM, ABO, ACAD11, ACAD9, ACADSB, ACCS, ACKR3, ACOT1, ACSS3, ACTR2, ADSS2, AGT, AHI1, AK3, AKAP3, AKR1C3, ALDH5A1, ALDH8A1, AMH, AMIGO1, AMOTL1, ANGEL2, ANKLE2, ANKRD22, ANKRD36B, AQP7, ARG1, ARHGAP42, ARL4D, ASAH2B, ATF7IP2, ATG16L1, ATIC, ATP23, ATP6V0E2, ATP6V1D, ATXN3, BAIAP2L1, BAK1, BCR, BLTP3A, BOC, BORCS7, BTN3A2, C1QTNF4, C1orf174, CACNA2D1, CAPG, CASD1, CASP8, CATSPER2, CBLN3, CBR3, CCDC7, CCR2, CCSER2, CDC16, CDC42BPA, CDKL1, CDRT4, CENPU, CFAP263, CHKB, CHRNE, CHURC1, CIAO3, CIDEA, CKAP2, CKMT1A, CLDN23, CLEC12A, CLEC18A, CLEC7A, CLTCL1, CLXN, CMBL, CNTN1, COPG2, COX14, CPNE1, CPPED1, CPSF1, CPT1B, CRELD1, CRIPT, CRMP1, CRYBG1, CRYL1, CSRNP3, CSTB, CSTL1, CTBS, CUBN, CYB5R2, CYP2C8, CYP2D6, CYP2E1, CYP4F11, CYP4F12, DAGLB, DARS2, DBNDD2, DBX2, DCAF16, DCK, DDX11, DEF8, DEMA1, DHRS4, DMRTA1, DNA2, DNAH5, DNAH6, DNAH8, DNAJC15, DNAJC18, DOCK3, DOK7, DOP1A, DOP1B, EFCAB13, EFHB, EIF4G3, EIF5A, EMC9, EPM2A, ERAP1, ERAP2, ERGIC1, EVC2, EZH2, FAM162A, FAM167A, FAM177A1, FAM222A, FAM227A, FANK1, FAS, FBF1, FBXO27, FBXO7, FCER1G, FGF2, FIGNL1, FLCN, FLYWCH1, FOXN4, FRY, FSTL4, GATD3, GBP3, GCSH, GDE1, GET1, GIMAP8, GLIPR1L2, GOLGA6L4, GOLPH3L, GPR63, GPRIN1, GPX7, GRID1, GRIN2A, GSTM1, GSTM4, GSTM5, H3-3A, HACD4, HCAR3, HDDC2, HORMAD1, HSD17B13, HYAL1, ICMT, IFT74, IKBKE, IMMT, INO80E, INPP5B, IQGAP1, IRX4, ITPKC, IVL, JAM3, JPH1, KDM5B, KIAA0825, KRT73, LCE3C, LGALS7, LIAT1, LONRF2, LPCAT2, LRGUK, LSG1, LY6K, LY75, LYNX1, LYRM4, LYZ, MACROH2A2, MAP3K4, MAPDA, MAPKAPK5, MASTL, MDGA1, MEAF6, METTL2B, MFN2, MLIP, MMUT, MPP2, MRE11, MRPL19, MSANTD4, MSH3, MT4, MTCH2, MTRF1L, MUC16, MVB12B, MXRA7, MYH15, MYL9, MYO3A, MYO5C, MYOF, MYRFL, N4BP2, NBPF3, NCK2, NDUFAF1, NDUFV3, NEMP2, NMRK1, NOS1, NOS2, NPIPA5, NPIPB4, NPTX1, NQO2, NRP1, NSUN2, NTPCR, NUDT2, OBSCN, ODAD1, OGFOD3, OPN4, OR2AE1, OR5P2, OR7C1, OR7D2, ORMDL1, OSBPL6, OVGP1, P2RY14, PAPLN, PAQR8, PARG, PCDHB8, PCGF3, PCMTD1, PDHX, PELO, PFKM, PGLYRP4, PITRM1, PLA2G4C, PLGLB1, PLLP, PLTP, PMS1, PNMA8A, POLB, POLI, POLR1A, POLR1B, POU2F3, PPCDC, PPIE, PPP1R21, PPP2R2D, PPP2R3C, PRELID1, PRPSAP1, PRPSAP2, PRRG2, PSCA, PTER, PTGER3, PTGR3, PTPRD, PWP2, PWWP2A, PYROXD1, RAB8A, RABL2A, RAD52, RALGAPA1, RASAL1, RASGEF1A, RBM6, RCBTB1, RETREG1, RFLNB, RFWD3, RGS19, RGS7BP, RIOK1, RITA1, RMND1, RNASET2, RNF185, RNF212, RNF217, ROPN1, RPL36AL, RPL9, RPS26, RPTOR, RPUSD3, RRH, SACK1D, SAMD12, SAMD9L, SCAPER, SCFD1, SDHC, SELENOO, SEPTIN8, SETD9, SGSM2, SH3YL1, SHISA5, SIAH2, SIGLEC12, SIGLEC14, SIRAL2, SIRPB1, SIRPB2, SLC23A1, SLC29A3, SLC2A14, SLC2A5, SLC35E2B, SLC5A11, SLC5A4, SLC5A9, SLFN5, SLURP1, SMAP1, SMPD2, SMYD3, SNAP29, SNX19, SPATA7, SPMIP8, SSH3, ST3GAL6, STEAP2, STMP1, SWAP70, TAF1B, TAMM41, TARS1, TBC1D2B, TBCD, TCERG1L, TDRD5, TF, THEM4, THNSL2, TIMM10, TIPRL, TM7SF3, TMC5, TMEM170B, TMEM245, TMEM38B, TMOD3, TNNT1, TOMM7, TOX2, TPCN2, TPGS2, TPSD1, TPST2, TRDMT1, TRIM66, TRPC6, TSPAN2, TTC13, TTC21B, TTC3, TUBB2B, TUFM, TVP23C, TXNDC15, TYW2, UBE2E2, UBXN4, UCHL1, UGT2B7, ULBP2, UNC93A, UPF3A, UPK1B, UPK3B, USP14, UVSSA, VAMP1, VAPB, VAT1, VSIG10L2, VWDE, WDR31, WDR5B, WFIKKN1, WRAP73, WRN, XKR9, XPNPEP1, XRRA1, XXYLT1, YBEY, YEATS4, YPEL3, ZDHHC2, ZFP69, ZG16B, ZMYM1, ZNF175, ZNF253, ZNF257, ZNF266, ZNF273, ZNF334, ZNF365, ZNF391, ZNF417, ZNF436, ZNF486, ZNF493, ZNF514, ZNF534, ZNF554, ZNF559, ZNF568, ZNF580, ZNF589, ZNF624, ZNF682, ZNF718, ZNF732, ZNF749, ZNF780A, ZNF880, ZNHIT1, ZWINT

Column: 41467_2026_76575_MOESM16_ESM.xlsx-Sup_Fig8E-gene_id
Genes (124): AAMDC, ABLIM1, ACAP2, ACOT13, ACOX3, ACSF3, ACSL5, AGAP3, ALB, ALCAM, ANG, API5, APOC1, APPL2, ARHGEF12, ARL6IP5, ATP5F1C, ATXN3, AUP1, BACC1, BFSP1, CAPNS1, CAPZB, CDC123, CDH11, CNOT3, COG6, COPS8, DAD1, DCN, DCTN6, DCUN1D1, DDX56, DOCK1, ENDOD1, FAM114A1, FAM8A1, FASTKD4, FBXO7, FXYD3, GET3, GIMAP5, GLUD1, GOLGA7, GOLM2, H2AC4, HAGH, HDHD5, HEATR3, HNRNPM, HSPBP1, HYI, IDH3A, IMPDH1, ITGAV, LPCAT1, LPIN3, LRRC47, LSG1, MAP1LC3B, MAPT, MCM3AP, MEN1, MLST8, MRPL21, MTOR, NDUFS8, NEDD4, NMI, NT5DC1, NTPCR, NUP88, PALM, PFAS, PLCG1, PNN, PPWD1, PRKAA1, PRKAB1, PRKAR1A, PRNP, PSMC4, PSMD6, RAD50, RALBP1, RCN3, RELCH, RPL8, RPS12, RPS28, RUVBL2, SART3, SCRN1, SCRN3, SEC23B, SIPA1, SOWAHC, SRP54, SSH3, SSR1, TAF4, TCP1, TEP1, TFAM, TIMM10B, TRAM2, TRIP11, TTC9C, TTL, TUBB6, UBAC2, UBE4A, USP14, USP16, VAPA, VPS52, WARS1, WASHC5, WBP11, WDR18, WDR5, WDR54, ZMYND8, ZNRD2

Column: 41467_2026_76575_MOESM16_ESM.xlsx-Sup_Fig12C_protein-gene_name; 41467_2026_76575_MOESM16_ESM.xlsx-Sup_Fig12C_RNA-gene_name; 41467_2026_76575_MOESM16_ESM.xlsx-Sup_Fig12C_RNA-gene_id
Genes (10): CD163, CD68, COL1A1, COL1A2, DCN, KRT1, KRT10, KRT14, KRT5, VIM
